Paper: PMC11070596
Gene lists read by software from the paper's tables and supplementary files (Rummagene). Names were converted to human gene symbols, whatever the organism studied; row order is not kept.

Column: mmc2.docx-2-Name
Genes (457): UCN3, ANXA6, SREBF1, ALDH18A1, ZNF197, ZNF219, PPP1R14D, ZFP69B, MRTFA, ZNF17, SLITRK2, BCL10, OLFML1, TXLNA, FERMT1, CCDC117, TCEAL1, PNPLA5, SH3D19, CDNF, MRPL19, LMF2, LIMS1, DEMA1, PML, DDX28, RSPH1, ODAD1, TMOD2, RNF180, EIF4ENIF1, RNF7, ZNF268, FOSL2, DLEU7, CASS4, PDPN, CNGA3, BABAM1, C5orf46, LELP1, NAALADL2, MLXIP, AGO4, XIAP, TNRC6C, SOCS3, NIPA2, CASQ1, U2SURP, RHBDD1, IL17F, ZBTB22, NKRF, CYP11B1, CEP85, MAP3K7, PITPNA, ATP4A, DHX29, RILPL1, KAT8, DOK3, HMOX2, DEDD2, DPP3, CYP4F2, PMF1, SYNPO2L, IFT57, SCCPDH, PSMC4, AGO1, MRGPRE, RAP1GDS1, YARS1, METTL21C, STAU1, PRRX2, GAGE12B, SP4, ITGA6, IFI27, RFTN1, PABPC3, ERVW-1, HSPB3, C11orf68, IQCF3, NSL1, PDK2, NBR1, BICD2, ZNF266, DUSP26, CDIN1, LYNX1, NKTR, FLAD1, CYSLTR2, GLP2R, SCIMP, TRIM27, EIF4E2, TAPT1, STARD4, TEX13A, TWF1, TLK2, CLIC2, RASSF7, ARL6, MACROD2, ADNP2, TMEM120A, CD53, ZFC3H1, IL1B, PSMF1, CFAP91, DXO, ZNF746, VEGFB, EOLA1, NR6A1, NEK5, ABHD16B, SMPD3, PLEKHH3, SRP19, SCHIP1, CCDC184, MAJIN, B3GAT1, MPHOSPH6, HESX1, KPTN, LRATD2, ZMAT3, PIK3C2A, AIDA, ILKAP, LASP1, ACP7, USP36, ZIK1, HAUS6, PUDP, GNRH1, SNCAIP, GPR119, VWF, ZNF182, TARBP2, FGFR1OP2, CD274, PDK3, OSTF1, MPV17L2, RILPL2, TLK1, COASY, OR5D16, CFAP43, ANXA10, PPIE, FAM110D, LPIN1, TANK, AJAP1, BRME1, ZFP30, PAGE2B, MAPK1IP1L, ASB4, SKAP2, DAPK3, ACOT1, ZBTB24, NFKBID, SYBU, RCN3, DAOA, SEC24C, CHRDL2, RNASE9, GNG10, DMTF1, NANS, NUB1, CCDC158, AGBL5, TSC22D1, MAP4, EMILIN3, CTBP2, MT4, PCGF2, SLC25A5, GALR3, CYYR1, SYCE2, PRMT6, MAD2L1, RCSD1, AGBL2, HARBI1, SEZ6L2, C9orf40, NELFCD, MTMR10, SCYL1, PEX19, PDE10A, NPY5R, RAB5IF, KIF25, THOP1, BTBD7, TRIM21, CDK2AP2, PRPF40B, FBXO16, FBLIM1, C1orf116, SIX2, PRDM13, HSBP1, SNAI3, SLC6A16, H1-7, C5AR2, SH2D2A, SF3A2, TST, NCKIPSD, UBXN1, GOLGA7, SLC9A5, SCARB2, ZNF546, SOCS7, KDM7A, CFLAR, DHX30, FGFR2, AQP8, GPATCH2, CYP11B2, SLC5A6, MED29, SEMG1, ZNF544, ANO10, FAM9C, DNAJC11, PSKH2, CNGA1, ZNF766, VWA5A, MAP3K11, MAPK9, SPANXD, N4BP2L1, CHTF8, MED28, CD68, CHTF18, PABPN1, PDS5B, ARL11, BCL7A, SPPL2B, PLEK2, SNRNP70, SYNJ2, SMC6, AHNAK2, IL7, LARP7, NACC2, TLR10, SULT1A3, MAX, PRDX5, CARHSP1, OR2S2, CASTOR2, PPARA, GGA1, CCL16, ATXN3, SET, ANKRD2, TLNRD1, ZNF774, MIB2, ASPH, GLIPR2, LRRC73, SPACA7, PCTP, MAPKAPK2, MGLL, RDM1, PLPP1, PRRC1, NUDCD2, PHF13, LDB3, TCTN3, RXFP1, NSMCE2, MOGAT2, CCL22, NKX2-8, SEPTIN8, NDRG1, ATG12, DDX1, FHIP2B, GNG8, ZFP82, IGL, L3MBTL2, SLC16A2, SNAI2, PDCD1, ZNF517, SETD7, ZNF768, NDUFS7, RORA, MBNL3, TP53, KCNH4, CD300LG, ABTB1, ZNF814, PPP6R2, LIG3, RHOQ, SCAMP4, PARP1, ZMIZ2, PPP1R1B, SPAG11A, SPATA12, POU3F3, ZNF571, C16orf89, RPL18, NCOR2, LRP11, TFB2M, PPCS, CILP, FKBP3, SGO1, CTDSP2, SGCD, CRNN, ZNF646, CATSPERE, DNTT, TRIM50, GPR152, AMH, FAS, CRYL1, G3BP1, RAB3C, CMA1, IST1, CCAR2, SNX11, PSMD14, BZW1, MYBPC2, KLHDC8A, DSE, CHAT, HDAC3, OTUB2, ZKSCAN8, LURAP1L, SMCO3, VSIG1, SCO1, LRFN1, COMT, EPB41L1, SIRPB1, POLR2E, RGCC, MTF2, ZNF132, DDB1, MED10, ZNF256, EHHADH, ATN1, ACADSB, TBC1D9B, ACTB, TRIM60, RAB3IP, MPHOSPH9, TAPBP, ZNF140, CD180, VEGFA, PER1, C1orf141, HOXC4, HBS1L, ANKRD49, POU2AF1, PRDM15, AK9, RP2, PSTK, LATS1, AKAP13, PPP4R2, SPR, GGACT, ERN1, STRAP, ZNF366, AGXT, ONECUT1, ANAPC15, HAPLN2, MORN4, PISD, USP21, ZC2HC1A, FUBP1, SNAI1, SMYD2, UBQLN3, AP1G1, AKT1, ZNF773, TXNDC2, MGARP, AASDHPPT, MED22, PPP2R1A, MAGEA4, SYT14, EPX, STK39, FCRL2, CHMP1B, BLOC1S2

Column: mmc2.docx-3-Non-Responder_vs_Responder_1
Genes (15): RNASE9, RILPL1, SYNJ2, MED22, LRFN1, PRRC1, TAPBP, SYCE2, PPP6R2, DHX29, POU2AF1, SCYL1, CYP11B1, MAX, IL7

Column: mmc2.docx-3-Non-Responder_vs_Responder_5
Genes (26): BCL10, PIK3C2A, TAPBP, FBLIM1, MTMR10, TRIM21, SPANXD, MAPK9, IL1B, TBC1D9B, CHTF8, PABPN1, CEP85, ATXN3, NDRG1, SEC24C, TSC22D1, MGLL, BZW1, LATS1, SCYL1, TP53, MIB2, ATP4A, XIAP, MAX

Column: mmc2.docx-4-Uni-variate_COX_for_PFS
Genes (8): CYP11B1, MAD2L1, SYNJ2, MED22, PPP6R2, SCYL1, DHX29, MAX

Column: mmc2.docx-4-Uni-variate_COX_for_PFS_4
Genes (9): LATS1, SCYL1, MAX, PIK3C2A, TP53, NDRG1, TAPBP, BCL10, MIB2

Column: mmc2.docx-5-Cluster1
Genes (86): DDX1, ATG12, CCDC158, ASB4, MAD2L1, PSKH2, SYBU, GNG10, PRMT6, RCSD1, ZIK1, AKAP13, SCARB2, SCHIP1, NR6A1, CHMP1B, PDPN, ZNF546, PPP6R2, ARL11, NFKBID, CMA1, STAU1, VWA5A, TLK1, ZNF268, ZNF132, SEMG1, ZNF517, ERVW-1, PLEK2, TLNRD1, ZFP82, FBXO16, MRPL19, GPATCH2, ZNF17, CCAR2, PRDM15, SNAI1, PDE10A, RAB5IF, DAPK3, MTF2, U2SURP, LIG3, SYNJ2, TRIM27, MAP3K11, NSMCE2, PUDP, MED10, SNAI2, ATN1, DMTF1, CASS4, CDNF, NCKIPSD, AGXT, CRYL1, PABPN1, CARHSP1, MLXIP, ZFP69B, FHIP2B, SMC6, ACP7, MAPK1IP1L, ZBTB24, SH2D2A, ACADSB, IL7, G3BP1, PSMD14, SET, EPB41L1, SNCAIP, CLIC2, LATS1, AASDHPPT, PMF1, LRRC73, ZMIZ2, TRIM50, MACROD2, TAPBP

Column: mmc2.docx-5-Cluster2
Genes (91): BRME1, TRIM60, AHNAK2, UBXN1, ATXN3, CYYR1, ZC2HC1A, SREBF1, RAB3IP, RILPL2, TCTN3, CYP11B2, ASPH, PDCD1, NKTR, MED28, RGCC, FAM9C, USP36, SGCD, SPPL2B, RAB3C, MOGAT2, NELFCD, GNRH1, CCDC117, HDAC3, XIAP, SCO1, ALDH18A1, GPR152, PRDX5, PML, VEGFA, SIX2, ZNF544, HMOX2, DEMA1, METTL21C, IL1B, ABHD16B, GLP2R, ZBTB22, ZNF571, LASP1, NKX2-8, HAPLN2, SEZ6L2, HAUS6, SLC25A5, CTDSP2, B3GAT1, BTBD7, HARBI1, SLITRK2, FAM110D, PDK3, BCL10, DOK3, NEK5, CATSPERE, EIF4E2, MAGEA4, DNAJC11, MED22, SOCS3, MBNL3, ITGA6, TRIM21, GGA1, TCEAL1, DUSP26, IFI27, EPX, SNX11, DAOA, UCN3, CASTOR2, PPP4R2, MRTFA, PNPLA5, BICD2, TXNDC2, DHX29, LARP7, CFLAR, KAT8, IST1, DPP3, ZNF646, IGL

Column: mmc2.docx-5-Cluster3
Genes (119): SYT14, SH3D19, ABTB1, MAPKAPK2, CYP4F2, LURAP1L, TMOD2, GGACT, MT4, AQP8, CFAP43, RSPH1, OTUB2, NANS, PPP1R14D, FAS, PEX19, HESX1, PRPF40B, MORN4, GLIPR2, ODAD1, SMCO3, CYSLTR2, RPL18, PARP1, UBQLN3, ACOT1, FOSL2, C16orf89, MRGPRE, SYNPO2L, PIK3C2A, NCOR2, PPARA, RXFP1, NDRG1, EIF4ENIF1, C1orf116, MAX, SIRPB1, DLEU7, COMT, MPHOSPH6, EIF4E2, C5orf46, PAGE2B, GAGE12B, MGARP, PLPP1, SCIMP, LDB3, CHTF8, BLOC1S2, PLEKHH3, ACTB, ZFC3H1, BABAM1, SF3A2, RDM1, SULT1A3, L3MBTL2, TXLNA, SPANXD, PPIE, AP1G1, PRRX2, ANKRD49, NPY5R, FGFR2, RP2, SPACA7, TBC1D9B, TST, TWF1, RFTN1, AJAP1, GOLGA7, STARD4, SMPD3, MIB2, SPATA12, LRATD2, PDK2, RAP1GDS1, CD300LG, CD274, TARBP2, ANXA10, ANAPC15, STRAP, PSMF1, FERMT1, EOLA1, AK9, CCL16, MAD2L1, SLC6A16, SETD7, ANKRD2, CHAT, HSPB3, H1-7, RHOQ, KPTN, NIPA2, FCRL2, PSMC4, LELP1, OR5D16, SEPTIN8, CDIN1, ZMAT3, SET, SEC24C, SLC5A6, SMYD2, PCTP, PDS5B

Column: mmc2.docx-5-Cluster4
Genes (165): TANK, FKBP3, C5AR2, PRDM13, KIF25, IL17F, ARL6, YARS1, THOP1, TLR10, EMILIN3, SKAP2, CNGA1, RHBDD1, VSIG1, ZNF746, MYBPC2, CYP11B1, RNF7, SP4, PISD, ZNF814, CASQ1, C9orf40, POLR2E, CD53, ILKAP, CNGA3, SLC16A2, GALR3, POU3F3, PABPC3, KDM7A, SPAG11A, SYCE2, DXO, CFAP91, TP53, SPR, ONECUT1, ATP4A, ZNF768, EHHADH, LRFN1, CD180, VEGFB, SLC9A5, KLHDC8A, KCNH4, AGO4, FBLIM1, NDUFS7, IFT57, NUDCD2, MAPK9, CEP85, RILPL1, HOXC4, PITPNA, FGFR1OP2, HBS1L, PPCS, SCYL1, IQCF3, TNRC6C, SOCS7, AMH, ZNF140, FLAD1, DHX30, ZNF774, GNG8, POU2AF1, DEDD2, SNRNP70, ERN1, ZNF197, SGO1, RCN3, NACC2, PSTK, CD68, CTBP2, AIDA, SNAI3, PRRC1, BCL7A, MPHOSPH9, PPP2R1A, GPR119, PCGF2, ZNF773, RORA, TWF1, SCAMP4, FUBP1, N4BP2L1, MAP4, MPV17L2, OLFML1, CHRDL2, CCL22, LIMS1, ZNF182, VWF, MGLL, CRNN, CDK2AP2, C11orf68, MTMR10, ZNF256, USP21, MED29, PHF13, DDB1, MAJIN, ZFP30, DDX28, OSTF1, OR2S2, AKT1, MAP3K7, TMEM120A, CHTF18, BZW1, ZNF219, ANO10, C1orf141, CILP, ADNP2, NAALADL2, CCDC184, TFB2M, NUB1, ZNF766, HSBP1, NBR1, LRP11, LMF2, SCCPDH, COASY, AGO1, DNTT, TAPT1, SRP19, RNF180, ZKSCAN8, TLK2, RNASE9, RASSF7, NSL1, ZNF266, LYNX1, TEX13A, PER1, AGBL5, TSC22D1, GGA1, DSE, ANXA6, LPIN1, AGBL2, STK39, PPP1R1B, NKRF

Column: mmc2.docx-7-Gene_name_Huprot_name
Genes (26): HMGN5, RGS20, LUZP4, MAGEA1, TRIM21, TXN2, IMPDH1, SPP1, LSP1, SPACA3, SOX2, EIF4E2, TSGA10, BRCA2, TCEA2, SNRPA, GLS2, PVALB, TSPY3, CDH12, HDAC4, SPATA19, PPP2R1A, CCNY, SIX2, TFG
